Paper: PMC9055702 (part 2 of 3)
Gene lists read by software from the paper's tables and supplementary files (Rummagene). Names were converted to human gene symbols, whatever the organism studied; row order is not kept.

Column: 13046_2022_2367_MOESM2_ESM.xlsx-Tab11-Unnamed_1
Caption: Cell lines were obtained from different sources including: DSMZ (KELLY, LAN-5, CHP-**1**)  Additional file 2
Genes (2122): A2M, ABAT, ABCA12, ABCA3, ABCA5, ABCA6, ABCA7, ABCA8, ABCC3, ABHD14A, ABLIM2, ABLIM3, ABR, ABRACL, ABTB2, ACAA2, ACADM, ACADS, ACADVL, ACAT1, ACCS, ACHE, ACKR1, ACOT13, ACOT2, ACTA1, ACY1, ADAD2, ADAM28, ADAMTSL2, ADAP1, ADCY2, ADCYAP1, ADGRA1, ADGRA2, ADGRA3, ADGRB1, ADGRB2, ADISSP, ADORA2B, ADRA1B, ADRA2A, ADRB2, ADSL, ADSS1, AEN, AFF2, AGO3, AGRN, AGT, AHCY, AHI1, AHNAK, AHNAK2, AHR, AIFM2, AIG1, AIP, AJAP1, AK5, ALAS2, ALDH16A1, ALDH18A1, ALDH1A1, ALDH7A1, ALDOC, ALG3, ALK, ALKBH2, ALKBH7, ALS2CL, ALYREF, AMIGO2, AMOTL2, ANAPC15, ANGPTL2, ANGPTL7, ANKFN1, ANKRD12, ANKRD29, ANKRD35, ANKRD37, ANKRD46, ANKRD6, ANLN, ANO3, ANO4, ANO5, ANO6, ANO9, ANOS1, ANXA1, ANXA2, ANXA2R, ANXA3, ANXA6, AOAH, AOPEP, APOD, APOE, APOL2, APOM, APRT, AQP3, ARAP2, ARHGAP11A, ARHGAP12, ARHGAP15, ARHGAP21, ARHGAP22, ARHGAP23, ARHGDIG, ARHGEF10L, ARHGEF19, ARHGEF26, ARHGEF3, ARHGEF4, ARID5A, ARL16, ARL2, ARL4D, ARMC6, ARMC9, ARRDC2, ARVCF, ASAP3, ASB2, ASF1B, ASIC2, ASPM, ASPNAT, ASS1, ASTN2, ATAD2, ATF5, ATIC, ATP10D, ATP13A2, ATP1A1, ATP1A2, ATP1A3, ATP1B1, ATP1B2, ATP2B3, ATP2B4, ATP5IF1, ATP5MC1, ATP6V0B, ATP6V0E1, ATP6V0E2, ATP6V1B2, ATP6V1E1, ATP6V1G2, AURKB, AVEN, AVIL, AXL, B2M, B3GALT4, B3GALT6, B3GNT5, B3GNT8, B9D1, BAALC, BACE1, BACH2, BAIAP3, BAMBI, BANF1, BANK1, BARD1, BASP1, BAZ1A, BCAR3, BCAT1, BCL11B, BCL6, BDH2, BEND6, BEST4, BEX1, BEX5, BFSP1, BHLHE41, BHMT, BID, BIK, BIRC2, BIRC3, BLCAP, BLK, BLM, BMAL1, BMP7, BMPR1B, BOLA2B, BOP1, BORA, BRCA1, BRINP3, BRIX1, BSCL2, BSDC1, BSG, BSPRY, BTBD3, BTBD8, BTG2, BTG3, BTK, BTLA, BTN3A2, BTN3A3, BUB1, BUB1B, BZW2, C14orf132, C15orf61, C19orf53, C1QL1, C1QTNF2, C1S, C1orf122, C1orf53, C2CD2L, C2CD4B, C2CD4C, C7, C9orf50, CA3, CABLES1, CACNA2D3, CACNG1, CAD, CADM3, CADPS, CALCB, CALN1, CALY, CAMK2A, CAMK2B, CAMK2N1, CAMKV, CAMTA1, CAP1, CAPS2, CASD1, CASKIN1, CASP3, CAVIN2, CBFB, CBLN1, CBLN4, CBR1, CBS, CBX7, CCBE1, CCDC146, CCDC24, CCDC28A, CCDC77, CCDC85B, CCDC86, CCDC88A, CCDC88B, CCDC92, CCL17, CCL19, CCL2, CCL21, CCL5, CCN2, CCNA2, CCNB1, CCNB1IP1, CCNB2, CCNE1, CCNJ, CCNL2, CCR7, CCSER2, CD14, CD163L1, CD19, CD1C, CD2, CD247, CD248, CD27, CD302, CD37, CD3D, CD3G, CD4, CD5, CD52, CD5L, CD6, CD69, CD74, CD82, CD8A, CD8B, CD9, CD96, CDC25B, CDC25C, CDC42EP3, CDC42EP4, CDC42EP5, CDC45, CDC6, CDC7, CDCA2, CDCA3, CDCA4, CDCA7, CDH1, CDH10, CDH12, CDH15, CDH18, CDH19, CDH6, CDH7, CDH8, CDIN1, CDK14, CDKN1C, CDKN2D, CDKN3, CDO1, CDR2L, CDT1, CEACAM19, CEACAM20, CEBPD, CELF2, CELF4, CELF5, CELF6, CENPA, CENPE, CENPF, CENPH, CENPK, CENPP, CENPQ, CENPU, CENPV, CENPW, CEP152, CEP44, CEP55, CEP72, CERK, CFAP184, CFAP70, CFP, CGNL1, CHCHD10, CHCHD6, CHD5, CHEK1, CHEK2, CHI3L2, CHID1, CHML, CHRFAM7A, CHRM2, CHRM3, CHRNA3, CHST2, CHTF18, CIB1, CIDEB, CIT, CITED1, CKAP2, CKAP2L, CKMT1A, CKS1B, CKS2, CLEC3B, CLIC1, CLIP2, CLMN, CLMP, CLNS1A, CLPB, CLU, CMBL, CMTM5, CMTM8, CNIH3, CNIH4, CNTNAP1, CNTNAP2, COA6, COL11A1, COL18A1, COL21A1, COL22A1, COL4A4, COL9A2, COL9A3, COLEC11, COPS5, COPS7A, CORO1A, CORO2B, COX17, COX6A2, COX8A, CPAMD8, CPAP, CPB2, CPEB1, CPEB4, CPLANE1, CPLX1, CPLX3, CPNE1, CPNE5, CPNE7, CPQ, CPSF3, CPXM1, CRABP1, CRACR2B, CREB3L4, CRHBP, CRIP2, CRTC2, CRYAB, CRYGD, CRYL1, CSE1L, CSF1R, CSPG5, CSRNP1, CSRP1, CSRP2, CST3, CTAG1A, CTNNBIP1, CTNND2, CTSA, CTSH, CTSK, CTXN1, CUEDC1, CUX2, CXCR3, CXCR5, CXXC5, CYB561, CYB561A3, CYFIP1, CYGB, CYP26B1, CYP2J2, CYP3A4, CYP3A5, CYP3A7, CYSTM1, CYTH1, CYTIP, DAAM2, DACH1, DACT2, DBF4, DCAF4, DCTPP1, DCUN1D5, DCXR, DDA1, DDIAS, DDX1, DDX39A, DDX43, DDX5, DEF6, DEK, DENND1C, DENND2D, DENND5B, DEPDC1, DEPDC1B, DESI1, DGAT2, DGKB, DHCR7, DHFR, DHPS, DHRS12, DHRS2, DHRSX, DHX37, DHX40, DHX58, DIAPH3, DIO3, DIPK1A, DIRAS3, DISP2, DKC1, DKK3, DLC1, DLGAP1, DLGAP5, DLK1, DLL3, DLX5, DNAAF19, DNAAF5, DNAAF9, DNAH14, DNAJB4, DNAJB9, DNAJC2, DNASE1L3, DNER, DNM3, DNPH1, DOCK10, DOCK3, DOCK4, DOCK9, DPH5, DPP6, DPP7, DPYS, DRC10, DRC11, DSCAM, DSCAML1, DSCC1, DSN1, DTL, DTYMK, DUS3L, DUSP1, DUSP10, DUSP4, DUX4, DYNC1H1, DYNC1I1, DYNC1LI2, DYNC2I2, E2F1, E2F3, E2F6, E2F8, EARS2, EBF1, EBP, EBPL, ECEL1, ECM1, ECSIT, ECT2, EDIL3, EEIG1, EFHD2, EFNA1, EFNB1, EFNB3, EGFL8, EGR4, EHD3, EIF4EBP1, ELAVL2, ELAVL4, ELL2, ELMO1, ELMOD1, ELOF1, ELOVL6, EMCN, EMILIN1, EMILIN2, EML2, ENDOD1, ENG, ENO3, EPB41L1, EPB41L4B, EPDR1, EPHA10, EPHA4, EPHB3, EPHB6, EPHX2, EPHX3, EPS8L1, ERBB3, ERC2, ERCC1, ERFE, ERICH3, ERRFI1, ESCO2, ESPL1, ESRRA, ETS2, EXO1, EXOSC10, EXOSC4, EXOSC5, EXOSC7, EXTL1, EYA1, EYA2, EZH1, F12, F8A1, FABP3, FABP7, FADS1, FADS3, FAM107B, FAM110A, FAM110B, FAM111A, FAM117A, FAM135B, FAM162A, FAM162B, FAM167A, FAM169A, FAM174A, FAM20C, FAM3C, FAM43B, FANCA, FANCD2, FANCI, FARSA, FASN, FAXDC2, FBL, FBP1, FBXL2, FBXO2, FBXO44, FBXO46, FBXO5, FBXW9, FCGR3A, FCGRT, FCRL2, FCRLA, FDCSP, FEM1A, FEZ1, FGD3, FGD6, FGF14, FGFBP3, FGGY, FGL2, FIRRM, FJX1, FKBP10, FKBP11, FKBP5, FKBP7, FLI1, FLNC, FMNL1, FMO3, FNBP1, FNDC5, FOLR2, FOS, FOXC2, FOXD1, FOXL1, FOXO1, FOXP1, FRMD4B, FRRS1L, FRY, FSTL3, FSTL4, FSTL5, FUCA1, FUZ, FXYD1, FXYD5, FXYD7, FZD2, GAA, GABARAPL1, GABBR1, GABRB1, GABRB3, GABRG2, GADD45A, GADD45B, GAGE7, GAL, GALNT14, GALNT17, GALNT3, GAMT, GAP43, GAR1, GAREM1, GARIN1B, GAS7, GATA6, GATAD2A, GATM, GBF1, GCGR, GCH1, GCHFR, GCSH, GDF1, GDF10, GDF15, GDPD5, GEMIN6, GET1, GFPT2, GFRA3, GGT5, GGTA1, GHRL, GHSR, GID4, GIMAP8, GINS2, GJC1, GLDC, GLIS1, GLS2, GLT1D1, GMDS, GMNN, GMPS, GNAI1, GNG12, GNG3, GNG4, GNG5, GNG8, GOLIM4, GP9, GPATCH4, GPC1, GPC6, GPM6B, GPNMB, GPR137B, GPR158, GPR162, GPR171, GPR18, GPR19, GPRASP1, GPRASP2, GPRC5B, GPX3, GRB10, GRB14, GRIA3, GRIN3A, GRINA, GRK5, GRN, GSC, GSDMD, GSN, GSTK1, GSTO1, GSTZ1, GTPBP3, GTSE1, GUCA1A, GUCA1B, H1-2, H1-3, H1-4, H2AC12, H2AC14, H2AC17, H2AC20, H2AC21, H2AC25, H2AC4, H2AX, H2AZ1, H2BC13, H2BC17, H2BC3, H2BC5, H2BC9, H3-3B, H3C11, H3C3, H4C2, H4C4, H4C5, HACL2, HAPLN1, HASPIN, HAUS1, HAUS3, HBB, HBD, HBEGF, HDDC3, HECA, HELLS, HENMT1, HES1, HES4, HES5, HES6, HES7, HEY1, HEYL, HGD, HHAT, HID1, HILPDA, HINT2, HIP1R, HIVEP1, HIVEP2, HJURP, HK2, HMBS, HMG20B, HMGA1, HMGB2, HMGCL, HMGCLL1, HMGCS2, HMX1, HNF1A, HNRNPA2B1, HNRNPAB, HNRNPCL1, HNRNPU, HOMER1, HOMER2, HOXD10, HOXD3, HOXD8, HPCA, HPCAL1, HPCAL4, HPDL, HPF1, HRAS, HS3ST2, HS3ST5, HS6ST2, HS6ST3, HSD11B2, HSD17B6, HSPA12A, HSPA12B, HSPA4, HSPB1, HSPB8, HTATIP2, HTR7, HYAL3, HYCC2, HYI, ICA1, ICAM3, ICOS, ID4, IDNK, IFI27L2, IFIT2, IFNGR1, IFRD1, IFTAP, IGF2BP3, IGFALS, IGFBP2, IGFBP4, IGFBP7, IGSF1, IGSF8, IGSF9, IKZF1, IL10RA, IL13RA1, IL13RA2, IL15, IL17D, IL21R, IL27, IL27RA, IL2RB, IL6, IL7, IL7R, ILDR1, IMPA2, IMPDH2, INF2, ING2, INPP1, INPPL1, INS, INSM1, INTS6L, INTU, IPO4, IPO5, IQGAP1, IRAK1, IRF1, IRF8, IRS1, IRX5, ISLR2, ISOC2, ITGA3, ITGA7, ITGA8, ITGB3BP, ITGB7, ITK, ITM2C, ITPKB, ITPR3, JAG2, JAKMIP1, JAKMIP3, JAM2, JAZF1, JDP2, JMJD6, JUN, JUNB, KANSL3, KATNAL1, KATNB1, KCNC2, KCNC3, KCND2, KCNH3, KCNH6, KCNIP1, KCNIP4, KCNJ3, KCNK12, KCNK5, KCNMB4, KCNN2, KCNQ2, KCTD11, KCTD16, KCTD8, KDELR1, KDM4C, KIAA0319, KIAA0513, KIAA1958, KIF11, KIF15, KIF17, KIF18A, KIF20A, KIF23, KIF26A, KIF2C, KIF3A, KIF4A, KIF5A, KIF5B, KIF5C, KIFAP3, KIFC2, KIRREL3, KLF2, KLF9, KLHDC8A, KLHDC8B, KLHDC9, KLHL13, KLHL14, KLHL23, KLHL25, KLHL34, KLHL36, KNDC1, KNSTRN, KNTC1, KPNA2, KREMEN2, KRT19, KRT222, KRT32, KRT33A, KRT86, KRT9, LAD1, LAGE3, LAMA2, LAMA4, LAMA5, LAMP3, LAPTM4B, LAT, LAYN, LCK, LCP2, LDAH, LDHA, LEAP2, LEFTY1, LEPROT, LFNG, LGALS2, LGALS3BP, LGI3, LGI4, LIFR, LIG1, LIMK1, LIMS2, LIX1, LMBRD1, LMNA, LMNB1, LMNB2, LMO3, LOX, LPAR6, LRATD1, LRBA, LRCH1, LRFN2, LRGUK, LRIG1, LRP3, LRPAP1, LRPPRC, LRRC17, LRRC34, LRRC36, LRRC37A2, LRRC3B, LRRC4, LRRC4C, LRRC7, LRRC73, LRRC8C, LRRN1, LRRN2, LSM4, LSP1, LSS, LTB, LTBP4, LTK, LY6E, LY75, LYAR, LYPD5, LYST, LZTS1, MACROH2A2, MAD2L1, MAFB, MAL, MAMLD1, MANEAL, MAP1A, MAP1B, MAP1LC3A, MAP2K4, MAP3K12, MAP3K2, MAP3K20, MAP3K6, MAP3K8, MAP7, MAP7D1, MAPK11, MAPK8IP1, MARCHF2, MARCHF4, MAST3, MATN2, MATN4, MBTD1, MCAM, MCAT, MCCC1, MCM10, MCM2, MCM3, MCM4, MCM5, MCM6, MCM7, MCM8, MCMBP, MCRIP2, MCTS1, MDGA1, MED13L, MEDAG, MEGF11, MELK, METRN, METTL1, METTL18, MFAP2, MFAP5, MFN2, MFSD1, MGAT4C, MGLL, MIA, MICALL2, MICOS13, MICU2, MIS18A, MIS18BP1, MKI67, MLST8, MND1, MNS1, MOB1B, MPEG1, MPP3, MPST, MPV17L2, MRAP2, MROH7, MRPL1, MRPL11, MRPL12, MRPL23, MRPL28, MRPL33, MRPL48, MRPL52, MRPS12, MRPS25, MS4A1, MSH2, MSH6, MSI2, MT-CYB, MT-ND2, MT-ND3, MT1A, MTARC2, MTF2, MTFP1, MTFR2, MTHFD1, MTHFD2, MTSS1, MTUS1, MVB12A, MVP, MXRA7, MYC, MYCBPAP, MYH3, MYH6, MYH7, MYO18A, MYO1G, MYO5B, MYO6, MYO9A, MYOT, MYOZ3, NAA10, NACAD, NALF2, NANOG, NAP1L3, NAPRT, NASP, NAV3, NBPF11, NBPF15, NBPF3, NCAM2, NCAN, NCAPD2, NCAPD3, NCAPG, NCAPG2, NCAPH, NCDN, NCOR2, NCR3, NDC80, NDN, NDRG1, NDRG2, NDRG4, NDUFA3, NDUFAF2, NDUFAF3, NDUFAF8, NDUFB11, NEB, NEBL, NECAB1, NEDD4L, NEFH, NEFL, NEIL3, NEK2, NEMP1, NET1, NETO2, NEUROD1, NEUROG2, NEXMIF, NFAT5, NFATC1, NFIB, NFKBIA, NGB, NGFR, NHERF1, NHERF2, NHP2, NHSL3, NIBAN3, NIFK, NIP7, NLE1, NLGN3, NLRC5, NME1, NME4, NME5, NMRK1, NMU, NOA1, NOB1, NOP16, NOPCHAP1, NOX4, NPC2, NPDC1, NPEPL1, NPFF, NPM3, NPPA, NPPB, NPW, NPY2R, NQO2, NR2C2AP, NRBP2, NRCAM, NRG1, NRGN, NRIP3, NRM, NRN1L, NRXN1, NRXN3, NSD2, NSMF, NTAQ1, NTHL1, NTMT1, NTNG1, NTRK1, NTRK3, NUDT18, NUF2, NUP107, NUP35, NUSAP1, NXPH1, NXPH2, OCA2, ODAM, ODC1, OIP5, OLA1, OLFM3, OPRL1, OPTN, OR13C4, OR7E24, OSBPL3, OSBPL5, OSBPL9, OSCP1, OSTF1, P2RX5, P2RX7, P2RY14, P2RY8, P3H4, P4HA2, PACRG, PAGR1, PAICS, PAIP2, PAK3, PALD1, PALM3, PAM, PAMR1, PAOX, PAQR9, PARP10, PARP12, PARVA, PARVB, PAX2, PBK, PBX4, PBXIP1, PCCB, PCDH17, PCDH20, PCDH9, PCDHA11, PCED1B, PCLAF, PCLO, PCNA, PCOLCE, PCOLCE2, PCP4, PCSK1, PCSK1N, PCSK2, PDE11A, PDE2A, PDGFB, PDGFD, PDIA5, PDK2, PDLIM4, PDLIM5, PDS5B, PDZD2, PDZD7, PDZK1, PDZRN3, PEA15, PEG10, PEG3, PELI2, PENK, PER1, PFKL, PGGHG, PGM2L1, PHACTR3, PHF11, PHF21B, PHGDH, PHLDA3, PHLDB1, PHOSPHO2, PHYHIP, PID1, PIERCE2, PIH1D1, PIK3IP1, PIMREG, PINK1, PITHD1, PITPNM1, PJA2, PKIG, PLAC8, PLAGL1, PLAT, PLCB1, PLCB3, PLCD1, PLD5, PLD6, PLEKHA4, PLEKHF2, PLEKHG4, PLEKHG5, PLEKHO2, PLK4, PLPP1, PLPPR5, PLSCR3, PLVAP, PLXNA4, PLXNC1, PMEPA1, PMP2, PMP22, PNMT, PNRC2, POC1A, POGLUT2, POLA2, POLD1, POLD2, POLD4, POLE2, POLE4, POLQ, POLR1G, POLR3D, POLR3K, PON2, POPDC3, POU4F1, PPAT, PPEF1, PPFIA2, PPFIA4, PPFIBP2, PPID, PPM1J, PPP1R14B, PPP1R15A, PPP1R17, PPP1R26, PPP1R9A, PPP2R2B, PPP2R2C, PPP2R3B, PPP2R5B, PRAC1, PRAF2, PRC1, PRDX4, PRELP, PREPL, PRICKLE1, PRICKLE2, PRIM1, PRKACB, PRKAG2, PRKCB, PRKCD, PRKX, PRMT5, PROC, PROK2, PROS1, PROX1, PRPH, PRPSAP1, PRR29, PRR5, PRR7, PRRT2, PRRX2, PRSS12, PRSS2, PRSS3, PRUNE2, PRXL2A, PRXL2B, PSAP, PSAT1, PSD2, PSD4, PSEN2, PSMC3IP, PSRC1, PTAR1, PTDSS2, PTGDS, PTGER4, PTN, PTPN5, PTPRC, PTPRCAP, PTPRD, PTPRF, PTPRH, PTPRM, PTPRN, PTPRN2, PTPRO, PTPRT, PTPRZ1, PTRH2, PTTG1, PTX3, PUS3, PUSL1, PVRIG, PXDNL, PXMP4, PXN, PXYLP1, PYCR1, QDPR, QPCT, QPRT, QTRT1, RAB11FIP5, RAB20, RAB26, RAB33A, RAB36, RAB37, RAB3B, RAB3C, RAB6B, RABEPK, RABGGTA, RAC2, RACGAP1, RACK1, RAD18, RAD51, RAD51AP1, RAD51C, RAD54L, RAMP3, RANBP1, RARRES1, RASD1, RASGEF1A, RASGRP2, RASL10B, RASL11B, RASSF4, RASSF7, RBBP8, RBFOX3, RBKS, RBM22, RBP4, RBP5, RCAN1, RCAN2, RCAN3, RDH5, RECQL4, REEP2, REEP6, RELL2, RET, RFC3, RFC4, RFC5, RFLNA, RGCC, RGMA, RGMB, RGS1, RGS2, RGS20, RGS5, RGS9, RHBDD2, RHBDF1, RHOB, RHOBTB1, RHOC, RHOH, RHOU, RILP, RILPL1, RIMS3, RIOX1, RIPOR2, RIPPLY2, RIPPLY3, RIT2, RNASEH2A, RNASEH2C, RND3, RNF11, RNF113A, RNF122, RNF146, RNF150, RNF208, RNF213, RNF26, RNFT1, ROBO1, ROBO2, ROGDI, ROM1, ROMO1, ROR2, RORA, RPA3, RPF2, RPH3AL, RPL22L1, RPL29, RPL36, RPL39, RPP25L, RPP40, RPRML, RPS5, RPS6KA1, RPS6KA2, RPUSD4, RRM1, RRP12, RRP9, RRS1, RSPH1, RSRP1, RTKN, RTKN2, RTL5, RUMY4, RUNDC3A, RUNDC3B, RUNX3, RUVBL2, S100A6, S100B, S1PR4, SAC3D1, SACK1D, SALL4, SAMD3, SAMD9, SAP30, SAPCD2, SARAF, SARS2, SAT2, SCAND1, SCARA5, SCARF2, SCG2, SCLT1, SCLY, SCN2A, SCNN1D, SCPEP1, SCRN1, SDC1, SDCBP, SEC31B, SELE, SELENOM, SELENOP, SELL, SELPLG, SEMA3C, SEMA3D, SEMA3E, SEPTIN1, SEPTIN4, SERINC1, SERPINA4, SERPINA5, SERPINB1, SERPINB6, SERPINC1, SERPINE2, SERPINI1, SETBP1, SEZ6L2, SFRP2, SFXN4, SGCE, SGK1, SGO2, SGSH, SH2D1A, SH3BGRL, SH3BGRL3, SH3GLB2, SH3KBP1, SH3TC1, SHANK3, SHC3, SHF, SHISA3, SHISA4, SHMT2, SHROOM1, SIGIRR, SIGLEC10, SIN3B, SINHCAF, SIRPG, SIT1, SIVA1, SIX3, SKA3, SKAP1, SLAMF1, SLC15A3, SLC16A1, SLC18A2, SLC18A3, SLC19A2, SLC1A3, SLC1A5, SLC22A17, SLC22A4, SLC25A1, SLC25A22, SLC25A33, SLC25A39, SLC25A5, SLC26A11, SLC27A5, SLC29A1, SLC2A6, SLC30A3, SLC32A1, SLC33A2, SLC35E2B, SLC35E4, SLC35F3, SLC38A5, SLC44A2, SLC60A1, SLC66A3, SLC68A1, SLC6A8, SLC7A4, SLC7A5, SLC8B1, SLCO2B1, SLCO4A1, SLF1, SLFNL1, SLIRP, SLIT1, SLIT2, SLITRK4, SLITRK6, SLX1A, SLX9, SMARCA1, SMARCC1, SMC2, SMC3, SMC6, SMIM29, SMO, SMOC2, SMOX, SMPD1, SNCA, SNCAIP, SNCB, SNCG, SNPH, SNRNP25, SNRPB, SNRPE, SNRPF, SNRPG, SNRPN, SNX10, SNX14, SOBP, SORBS2, SORBS3, SORCS1, SORCS3, SORD, SOWAHA, SOX10, SOX17, SPACA9, SPAG5, SPAG8, SPC24, SPC25, SPCS3, SPDL1, SPEG, SPOCK2, SPOCK3, SPR, SPRN, SPRY1, SPRY2, SPRY4, SPRYD3, SPSB1, SPSB2, SPTBN2, SQLE, SRC, SREBF1, SRPK1, SSR4, ST3GAL6, ST6GALNAC3, STAB1, STAC2, STARD3NL, STIP1, STK17A, STK33, STK40, STMN1, STMN3, STOML2, STOX1, STPG1, STRA6, STX12, STXBP5L, SULF2, SUSD3, SUSD4, SUSD5, SUSD6, SUV39H2, SV2B, SVOP, SYN1, SYNC, SYNDIG1, SYNGR2, SYNGR3, SYNM, SYNPR, SYP, SYT1, SYT13, SYT17, SYT3, SYT4, SYT5, SYTL1, SYTL4, SZT2, TAC3, TACC1, TACC3, TAF10, TAF1D, TAFA5, TAGAP, TAGLN2, TAL2, TAMALIN, TANC1, TARP, TAX1BP1, TBC1D10C, TBC1D4, TBC1D9, TBX2, TCEAL2, TCEAL3, TCEAL6, TCF3, TCF7, TCL1A, TDP2, TEAD4, TEDC1, TEK, TEKT2, TENM4, TESC, TEX10, TEX2, TEX30, TF, TFEB, TGFBR2, TGFBR3, TGIF1, TH, THEM6, THG1L, THRA, THRSP, THUMPD2, THY1, TICAM1, TICRR, TIMM10, TIMM10B, TIMM8B, TIMP3, TIMP4, TIPIN, TKT, TLE3, TLE4, TLL2, TLN2, TM4SF4, TMA16, TMBIM1, TMC8, TMED3, TMEM100, TMEM101, TMEM107, TMEM108, TMEM126B, TMEM130, TMEM132C, TMEM132D, TMEM151A, TMEM158, TMEM17, TMEM176A, TMEM176B, TMEM177, TMEM237, TMEM243, TMEM255A, TMEM256, TMEM35A, TMEM45B, TMEM47, TMEM53, TMEM54, TMEM59, TMEM59L, TMEM63A, TMEM71, TMEM74B, TMEM97, TMIE, TMX4, TNFAIP3, TNFRSF10B, TNFRSF14, TNFRSF1A, TNFRSF1B, TNFRSF21, TNFRSF25, TNFSF12, TNNC2, TNS2, TNXB, TOMM22, TOP1MT, TOP2A, TOPBP1, TOX2, TP53, TP53I3, TP53INP1, TP63, TPK1, TPM4, TPPP3, TPRG1L, TPST1, TPX2, TRAF1, TRAF3IP3, TRAP1, TRAPPC6A, TRAT1, TREM2, TRIAP1, TRIB1, TRIM28, TRIM45, TRIM59, TRIM63, TRIP13, TRIT1, TRMT112, TRMT13, TRMT9B, TROAP, TRPS1, TRPV2, TSHZ2, TSKU, TSSC4, TST, TTC21A, TTC39A, TTK, TTLL12, TTR, TTYH1, TUBA4A, TUBB2A, TUBB2B, TUBB3, TUBB8, TUFT1, TWIST1, TWNK, TYMS, UBASH3A, UBD, UBE2C, UBE2D4, UBE2S, UBE2T, UBE3D, UBQLNL, UBR7, UBXN8, UCK2, UCMA, UGP2, UGT2B10, ULK2, UNC5C, UNC5D, UNG, UPP1, UQCC2, USP1, USP35, UTP3, UTRN, VARS1, VASH2, VAT1, VGF, VKORC1, VRK1, VSIR, VSNL1, VSTM2A, VWA1, VWA5A, VWCE, WDFY4, WDR12, WDR18, WDR43, WDR54, WDR74, WNT3, WNT4, WNT5B, WSB1, XKR4, XRCC2, XRN2, YBEY, YDJC, YJU2, YWHAH, ZAP70, ZAR1, ZBED4, ZBTB20, ZBTB4, ZC4H2, ZCCHC12, ZCCHC17, ZCWPW1, ZDHHC22, ZDHHC24, ZEB1, ZEB2, ZFHX4, ZFP36, ZFP36L1, ZFP36L2, ZFR2, ZFYVE27, ZFYVE28, ZIM2, ZKSCAN1, ZMAT4, ZMYND15, ZMYND19, ZNF107, ZNF124, ZNF180, ZNF195, ZNF205, ZNF219, ZNF234, ZNF239, ZNF256, ZNF331, ZNF365, ZNF416, ZNF436, ZNF485, ZNF502, ZNF511, ZNF519, ZNF536, ZNF540, ZNF551, ZNF556, ZNF581, ZNF608, ZNF618, ZNF695, ZNF74, ZNF787, ZNF800, ZNF829, ZNF831, ZNF93, ZNRD2, ZPR1, ZSWIM6, ZWILCH, ZWINT, ZYX

Column: 13046_2022_2367_MOESM2_ESM.xlsx-Tab15-List_of_mTOR_genes
Caption: Cell lines were obtained from different sources including: DSMZ (KELLY, LAN-5, CHP-**1**)  Additional file 2
Genes (24): ADIPOR1, ADORA1, AKT1S1, AKT2, DEPTOR, EIF4EBP1, GAB1, IGF1R, LARP1, MAPKAP1, MLST8, MTOR, NRG1, NRP2, PRR5, RICTOR, RPS6KB1, RPTOR, SKP2, SLC7A5, STRADA, TSC1, TSC2, TTI1

Column: 13046_2022_2367_MOESM2_ESM.xlsx-Tab16-Genes; 13046_2022_2367_MOESM2_ESM.xlsx-Tab17-genes
Caption: Cell lines were obtained from different sources including: DSMZ (KELLY, LAN-5, CHP-**1**)  Additional file 2
Genes (532): ABAT, ABCA12, ABCA5, ABCA6, ABCA8, ABLIM2, ABLIM3, ADAM28, ADCY2, ADCYAP1, ADGRA3, ADRB2, AHI1, AHNAK, AHNAK2, AHR, AK5, ALDH1A1, ALDOC, AMIGO2, ANKFN1, ANKRD12, ANKRD29, ANLN, ANXA1, ANXA2, AOAH, APOD, APOL2, ARHGAP11A, ARHGEF3, ASF1B, ASPM, ASS1, ATP1A3, ATP1B1, ATP1B2, ATP2B4, ATP6V0B, ATP6V1B2, ATP6V1G2, AURKB, AVIL, AXL, B3GNT5, BAALC, BACH2, BAMBI, BANK1, BARD1, BAZ1A, BCAT1, BCL6, BIRC3, BLM, BMAL1, BRCA1, BTBD8, BTLA, BTN3A2, BTN3A3, BUB1, BUB1B, BZW2, C1S, C7, CACNA2D3, CADM3, CADPS, CAMK2A, CAMKV, CAMTA1, CAP1, CAPS2, CASD1, CBLN4, CBS, CCBE1, CCL19, CCL21, CCN2, CCNA2, CCNB1, CCNB1IP1, CCNB2, CCR7, CD163L1, CD1C, CD2, CD27, CD3D, CD3G, CD4, CD5, CD74, CD9, CD96, CDC25C, CDC6, CDCA2, CDCA7, CDH1, CDH18, CDH19, CDH7, CDKN3, CENPE, CENPF, CENPH, CENPK, CEP152, CEP55, CGNL1, CHD5, CHEK1, CHML, CHRNA3, CIT, CKAP2, CKAP2L, CKS2, CLU, CMBL, CNTNAP2, CORO2B, CPAP, CPEB1, CPEB4, CPLX3, CPNE7, CSF1R, CSRP2, CST3, CTNND2, CUX2, CXCR5, CYB561, CYFIP1, CYP3A5, DACH1, DBF4, DDX1, DENND2D, DEPDC1, DEPDC1B, DHFR, DIAPH3, DIPK1A, DIRAS3, DKK3, DLC1, DLGAP5, DLL3, DLX5, DNAJB4, DNASE1L3, DNER, DOCK4, DPP6, DRC11, DSCC1, DTL, DUSP1, DUSP4, DYNC1I1, EBF1, ECEL1, ECT2, EDIL3, ELL2, ENDOD1, EPB41L1, EPB41L4B, EPDR1, ERBB3, ESPL1, EXO1, FABP3, FABP7, FAM111A, FAM3C, FANCA, FANCD2, FANCI, FBXO5, FCRLA, FEZ1, FGD6, FGF14, FGL2, FKBP10, FMO3, FOLR2, FOS, FSTL5, GABARAPL1, GADD45B, GAP43, GAS7, GATM, GCH1, GFRA3, GIMAP8, GINS2, GLDC, GLT1D1, GNG12, GNG3, GNG4, GPR158, GPR171, GPR18, GPX3, GRB14, GRIN3A, GTSE1, H1-2, H1-3, H1-4, H2AC12, H2AC14, H2AC21, H2AC4, H2BC13, H2BC3, H2BC5, H2BC9, H3C11, H3C3, H4C2, H4C4, HELLS, HIVEP2, HJURP, HMGB2, HOXD10, HPCAL4, HS3ST5, HS6ST2, HS6ST3, HSD17B6, HSPB1, ICA1, IFIT2, IGF2BP3, IGSF1, IKZF1, IL10RA, IL13RA1, IL13RA2, IL7, IL7R, IMPDH2, IRF1, IRF8, ISLR2, ITGA3, ITGA8, ITK, KCND2, KCNIP4, KIAA0319, KIAA0513, KIF11, KIF15, KIF20A, KIF23, KIF2C, KIF4A, KIF5A, KIFAP3, KLHL13, KLHL14, KNTC1, KPNA2, KRT19, LAMA2, LAYN, LGALS3BP, LGI3, LGI4, LMNB1, LMO3, LRFN2, LRGUK, LRRC4C, LRRC7, LRRN1, LY75, LYST, MAD2L1, MAL, MAP1A, MAP3K8, MATN2, MCM10, MCM2, MCM5, MCM6, MCM7, MDGA1, MELK, MFSD1, MGAT4C, MKI67, MND1, MRAP2, MS4A1, MTHFD2, MYOT, NAP1L3, NAV3, NCAN, NCAPD2, NCAPD3, NCAPG, NCAPH, NDC80, NDRG1, NDRG2, NEBL, NEIL3, NEK2, NEMP1, NETO2, NFIB, NFKBIA, NME1, NPC2, NPFF, NRCAM, NRIP3, NRXN3, NTRK1, NTRK3, NUF2, NUSAP1, NXPH1, NXPH2, ODC1, OLFM3, OSBPL3, OSTF1, P2RY8, PACRG, PAICS, PAK3, PAM, PARVA, PBK, PCLAF, PCLO, PCNA, PCSK1, PDE11A, PDGFD, PDZRN3, PEA15, PEG10, PHF11, PHGDH, PIK3IP1, PLAC8, PLAGL1, PLAT, PLK4, PLPP1, PLXNC1, PMP22, POLA2, POLE2, POLQ, PON2, PPEF1, PPFIBP2, PPP1R15A, PPP2R2B, PRC1, PRELP, PRICKLE2, PRIM1, PRKCB, PROS1, PRPH, PRSS12, PRUNE2, PSAT1, PTGER4, PTN, PTPRC, PTPRH, PTPRM, PTPRN, PTPRN2, PTPRZ1, PTRH2, PTTG1, QPCT, RAB3B, RAB3C, RAB6B, RAC2, RACGAP1, RAD18, RAD51, RAD51AP1, RASSF4, RCAN2, RCAN3, RET, RFC3, RFC5, RGS2, RGS5, RGS9, RHBDD2, RHOH, RIPOR2, RIT2, RNASEH2A, RND3, RNFT1, ROBO2, RORA, RPL22L1, RPL29, RPL39, RPS5, RPUSD4, S100A6, S100B, SAMD9, SCG2, SCN2A, SCPEP1, SELE, SELENOP, SELL, SEMA3C, SEMA3E, SEPTIN1, SERINC1, SERPINA5, SERPINB1, SERPINE2, SGK1, SH2D1A, SINHCAF, SKAP1, SLC15A3, SLC16A1, SLC18A2, SLC1A3, SLC30A3, SLCO2B1, SLIT1, SLIT2, SLITRK4, SMARCC1, SNCA, SNRPE, SNRPN, SNX10, SORBS2, SORCS1, SPAG5, SPC24, SPC25, SPOCK2, STX12, STXBP5L, SULF2, SV2B, SYN1, SYNPR, SYT13, SYT17, SYT5, TAX1BP1, TCEAL2, TEK, TGFBR2, TGFBR3, TLE4, TLN2, TMBIM1, TMEM130, TMEM132C, TMEM176A, TMEM63A, TMEM71, TMEM97, TNFAIP3, TNFRSF10B, TOP2A, TP53, TPPP3, TPX2, TRAF3IP3, TRAT1, TRIM59, TRIP13, TRMT9B, TROAP, TRPS1, TRPV2, TSHZ2, TTC39A, TTK, TUBA4A, TWIST1, TYMS, UBE2C, UBE2T, UNC5C, UTRN, VAT1, VSTM2A, VWA5A, WDR43, XKR4, XRCC2, ZCCHC12, ZCCHC17, ZFP36, ZNF124, ZNF239, ZNF502, ZNF519, ZNF536, ZNF695, ZNF93
